Gene lists read by software from the paper's tables and supplementary files (Rummagene). Names were converted to human gene symbols, whatever the organism studied; row order is not kept.

Genes (5): CRYM RPL19 PRSS12 WDFY1 GFAP
Column: 41598_2022_Article_21598.nxml--Gene; 41598_2022_Article_21598.pdf-0-Gene
Caption: μL iTaq SYBR Green Supermix, 3 pM of each forward and reverse primers and **2**  List of primers used for qRT-PCRErbB4-JMaErbB4-JMbGFAPWDFY1PRSS12CRYMDBiRPL19

Paper: PMC9568506
